Paper: PMC3853437
Source: Rummagene, which extracts columns of genes from supplementary tables. Genes are given as human symbols even where the study used another organism, and not in the table's order.

Column: 2040-2392-4-34-S1.docx-2-Nearest; 2040-2392-4-34.nxml--Replication_N_1_364
Caption: Social communication difficulties in ALSPAC children were measured at the age of **1**  Additional file 1: Table S1Cohort-specific genotyping and imputation information. Table S2. Investigation of GWAS ASD association signals within the general population (ALSPAC) using the SPC. Table S3. Association results for the lead signals from the discovery analysis (Negative binomial regression). Table S4. Gene-based analysis of loci at 6p22.1. Table S5. Functional characterisation of non-coding variation in linkage disequilibrium with rs9257616 and rs2352908. Table S6. Association between replicated signals and potential covariates. Table S7. Association between replicated signals and intelligence. Table S8. Association for replicated lead signals with and without adjustment for potential covariates. Figure S1. Histogram of the short pragmatic composite score (SPC) in ALSPAC before reverse-coding. Figure S2. Regional association plot (Build 36) for the top 5 independent regions in the ALSPAC discovery cohort, which did not achieve replication, ordered by significance in the discovery analysis  Click here for file
Genes (5): BNC2, MYO1E, NDC1, OR2J2, SYNDIG1L

Column: 2040-2392-4-34-S1.docx-3-Gene
Genes (8): OR12D3, OR2B3, OR2J2, OR2J3, OR2W1, OR5V1, TRIM27, ZNF311
